Paper: PMC9958381
Gene lists read by software from the paper's tables and supplementary files (Rummagene). Names were converted to human gene symbols, whatever the organism studied; row order is not kept.

Column: mmc12.xlsx-Table_S12-Table_S12_List_of_candidate_high-altitude_hypoxia_adaptive_genes_Related_to_Figures_5_and_6
Caption: and TRPC5 were identified according to the function of genes and relevant literature reports (**Table S12**)  Table S12. List of candidate high altitude hypoxia adaptive genes, related to Figures 5 and 6
Genes (12): HIPK2, ADAMTS12, PDGFRA, TRPC5, ATP6V0A1, SGCD, NAV2, SOD1, EPHA2, SEMA5A, SLC44A5, REV1

Column: mmc6.xlsx-Table_S6-Unnamed_7
Caption: genes affected by the SCN-specific SVs were significantly associated with male baldness in humans (**Table S6**)  Table S6. pheWAS for SCN-specifc SV affected genes, related to Figure 4
Genes (38): SMC1A, CHRDL1, RRAGB, AR, COL4A5, FAM120C, ZC3H12B, CNKSR2, WDR44, EDA, VSIG4, PHF8, NALF2, ZC4H2, GRIA3, KLF8, YIPF6, PFKFB1, PLP1, CDKL5, OTUD6A, HUWE1, PAGE2B, SPIN3, APEX2, HEPH, CYSLTR1, MTMR8, WNK3, ALAS2, OPHN1, DOCK11, TENM1, GNL3L, SHROOM4, MAMLD1, MSN, STARD8

Column: mmc7.xlsx-Table_S7-Unnamed_3
Caption: identified a total of 7,568 SVs specific to Tibetan pigs (TPSSVs) using LRS data (**Table S7**)  Table S7. Tibetan-specific SVs callsets and annotation, related to Figures 4 and 5
Genes (1960): KIAA1755, ELF1, ARIH2, NTNG1, ZNF260, BRINP1, LMNTD1, ACCSL, TUBAL3, ZDHHC14, RAB30, ZNF658, CDK19, BBX, VIL1, UBE3A, BMPR1A, FBXW7, HTR3A, PTPN11, LRRN2, SEMA3A, PRTG, ASNS, STK39, RASAL2, TENM2, SULT4A1, RAB18, MAP3K20, ADARB1, DAPK2, ABI3BP, USP34, OTUD7B, SCEL, LRP5, SLC39A12, RAD51B, CFDP1, ERMARD, C7, PBRM1, ARMC9, WDR35, CCDC85C, GRIK1, ABCB11, KCNK2, GPAT3, OGDH, ZCCHC7, NLRC5, MAPK10, MBTPS1, MAST4, MCTP1, TRMT44, ILKAP, DAZAP1, DPYSL2, KRT78, PDPK1, NUFIP1, ATL3, CDH13, SOX9, SPOCK1, SOS1, ZNF235, SLC37A1, TNRC6B, SUGCT, EYA1, PARD3B, CSNK1G3, C17orf67, ST8SIA6, CYB5A, EXOC6B, MTCL1, PPFIBP1, ADAMTSL3, HESX1, FRMD4A, PI4KA, SDCCAG8, SRRM4, BBOF1, GRM7, DIP2C, HMGCLL1, EXPH5, RPS6KA2, TIAM1, ARMH3, SYT14, ARPP21, IMMP2L, GRIK4, NOL4L, CNOT2, QTMAN, CUL3, ZNF502, SLAIN2, RADIL, LRP1B, AP3B1, KBTBD6, TCF4, EML4, TP53INP1, C1orf21, AVEN, ZRANB1, LRCH3, MSI1, NCSTN, LRMDA, PRPSAP1, UNC45B, IL12RB1, MBP, ADAM12, PTPRQ, PDZD8, PAPOLG, PRRT4, SPR, NR6A1, NTSR2, TMCC1, ADAM23, FBXL7, SPATA21, GHSR, SLC6A19, DTNA, L3MBTL2, STXBP5L, SGSM1, COL25A1, ZBTB20, KDSR, CSMD1, LRPPRC, CLRN1, SYNE3, QSER1, RASSF8, SCARA3, TTLL9, CABIN1, A1CF, PPP1R3A, SLC5A12, ADAMTSL5, FAM171B, SEPTIN11, REPS1, SGCD, CTNNBIP1, ANO3, LY9, PRRC2B, KANK4, FAM13C, ZCCHC17, SPATA17, ZNF385D, TLN2, STAP1, CCM2, KDM2A, RAG1, ADGRA3, RUVBL1, ZFHX3, CCDC6, KHDRBS3, HERC4, ODF1, PIWIL2, CADM1, PGA5, CDK6, TESMIN, CRTC3, DSTN, CEP112, GPRC5B, SFXN5, SULF1, TMEM65, UBOX5, EFCAB11, PHACTR2, CSTA, MOSPD2, DPP6, SPON1, DNER, TMC1, TRIM13, GNA12, CTTNBP2, DCTN4, YAF2, EIF2AK4, ALKAL1, SLC5A9, SLC25A13, KCNQ3, PRELID2, WDR47, AOC1, HPCAL1, ZNF438, CERS6, SASS6, DIPK1A, C10orf90, TRAPPC3, SERPINB10, ABCD2, UNC13C, SLC28A2, NHEJ1, C1QTNF7, IGF1R, DMRT1, MICU1, SYTL3, ARHGAP20, CAPN8, PPP2CB, ATP13A5, MINDY4, RALGPS2, HCRTR2, TAFA1, ARHGAP28, TGIF2, COL22A1, SLC35F4, DNAJC22, APAF1, TBC1D5, CDC73, ATP11B, MAML2, HDAC4, OTOF, MTA3, TTC29, RAB3GAP2, SORBS2, DIP2B, AUTS2, PIEZO2, FAM53B, CDO1, IL4R, GSDMA, ZRANB3, N4BP3, RPRD1B, RAD51, DRD2, INO80, CFAP221, C2orf42, RCBTB2, CCDC73, DLGAP4, ITPK1, EXT1, SPATS2, CARMIL1, PREPL, PCDH17, GDAP2, GRM1, STX11, PTPN21, SH3PXD2A, EVA1A, ZDHHC20, ARL15, LHFPL6, NEK6, KRT14, KIAA0930, CLVS1, EPHB4, SLCO5A1, SH3BP4, DMBX1, KY, RBFOX1, AGBL4, ZFAND6, PRSS55, TTC27, ASIC2, PREX1, DNAH5, VDR, GRK5, GLRB, RBM47, LTN1, KAT14, KATNBL1, PIK3C2A, INPP5D, ANKFY1, SAXO1, FRMD3, GBA1, SBF2, JCAD, ADRA1A, PDE4D, FSTL4, PMM1, SP7, FSCN3, KIAA1217, GRAMD2B, EBF1, RGMB, OSBPL10, GZMA, FAM124B, XRN2, WIF1, SLC39A11, UNC5C, LDLRAD3, GALNTL6, SVOP, ITGB6, RAD52, NOSTRIN, TOM1L1, MIDEAS, UVRAG, ADAMTS18, RASSF3, SPACA3, PRKCA, ZNF536, PLXNC1, SORCS2, CNGA1, SPECC1, CPA6, LPP, ID4, PRELP, PHACTR1, ZPBP2, ARMH1, RASGEF1C, GAP43, MGAM, XKR4, WDR1, ULK4, SGMS1, AGPS, LARP4, GTF2B, DRC2, LHFPL3, MAGI2, PLEKHA7, PDE5A, KLRG1, STIL, DCT, CFAP45, SLC24A4, TTI1, EZR, GPR160, LEPR, SPAG11B, RMND5A, PPFIA1, ACER3, GABRA3, PGR, NRXN3, ANXA4, MPPED1, SDC2, OGFOD1, CLEC3A, MPP7, PDE6D, SNRNP200, MKLN1, ITPR2, TMEM87A, NAV3, STMN1, PGM2, CRTAC1, CFAP69, TMEM9, SKIC3, OPRM1, CACNA2D3, C9orf43, SLCO2A1, EIF2B3, UNC79, ST6GALNAC5, ARHGAP29, RNF144B, TPRG1, DAGLA, KATNAL2, ZDHHC17, BDP1, LAMC2, ALG8, DTNBP1, ANKRD28, CLSTN1, MTMR7, E2F5, MGMT, KCNAB1, ANKRD40CL, VWF, CATSPERE, ARHGAP26, ARHGAP6, PLEKHA4, CA5A, ADAM28, MCMBP, PDLIM5, PDE1C, OR52K1, CYP2E1, RAVER2, GTF3C3, LIAS, PBLD, PDGFRA, ABCA12, HS3ST5, LOXL2, KIF3C, CD53, NISCH, NKAIN2, SNRNP40, OSR1, ABTB2, CLSTN2, PRDM12, LARP1, DNAAF1, ZBTB14, COPS6, LAMC1, GLI3, ARHGEF38, ADCK1, ARHGAP10, ARHGAP39, SLC26A4, POLG, EPHB1, PGBD2, PRKACB, ARMC7, GRIP1, TMEM177, ZHX1, CFAP74, GTSE1, LIMA1, NALF1, EMB, RELN, MASTL, FAM53A, AATF, SULT2B1, NOS2, ERBB4, CLCC1, SCMH1, RBPMS2, SLC40A1, NELL1, FIG4, PGM3, DGKD, DEFB127, DPY19L4, LATS2, TMTC4, UBXN2A, ARB2A, FNIP1, AK7, WRN, WDFY3, IKBKB, STARD3NL, AIG1, DKKL1, RBPMS, DCDC2, PHTF2, TRPC4, CD244, TCP11L1, PSD2, SEMA5A, ZBTB46, SLC37A3, PTPRU, BAMBI, GPC6, KLHL5, PEAK1, MYCBP2, PREP, RYR3, ZC3H12C, SCGB1A1, SNX7, SLC24A3, CHRNB3, NOL10, CA4, TP63, DISP1, SELENOT, ASTL, DSP, FLVCR2, SPAG16, ELP3, PLPP4, RGL1, FLT1, PACS1, PLEKHH1, RORA, FGF12, FARP2, FGF14, SFTPD, CDK18, PSMD1, RAB28, DNAH9, CASP6, XPO4, CELF4, PPM1H, XPNPEP3, RAP1B, RRM1, ACO2, ASH1L, TAS2R60, CAPRIN2, SNTB1, SLC12A6, EBF3, CHI3L2, AKAP6, RRBP1, SLC8A1, ATRN, PATJ, COMMD6, DLD, NALCN, MSL2, MAP7, RALY, PPP4R4, PLB1, KANK2, ATP6V1A, RAB32, VTCN1, CCDC93, MITF, INPP4A, KLHL7, IRS1, SH3RF3, STIM1, SUSD1, ST6GALNAC3, NCOA6, CARD14, DLGAP1, CNTN3, CPT1A, RNF123, ILF3, NUTF2, GLB1, DNAJC1, PTPN13, TESK2, LMO7, SLC4A1AP, EPB41L4A, ZNF180, KCNIP4, STRADB, ITGAV, OMA1, SNX2, LDHB, CCDC38, ELMOD1, ACP3, SPEF2, LUZP2, NGLY1, RGS6, RBBP5, ELAVL3, SEC24B, BMPR1B, NXN, FHIP1A, NAMPT, ELOVL4, SEMA3D, AAK1, ACOX3, GSDME, TPK1, LIMCH1, MTPAP, SERINC2, TTC7A, USP25, PCCB, LITAF, PPP2R1B, DCBLD2, BUB3, ADGRL2, ETV3, CTNNA3, HPSE2, KLHL33, DOCK10, CDK5RAP2, GALNT16, METTL15, BMPR2, MAN1C1, MTHFD2, DDX51, IL34, HTR2A, MEGF11, FRMPD4, SERTM1, FBP1, CYB5B, NEK5, FANCL, CLVS2, ARHGEF11, LNX1, ASB2, ZMAT4, PGAP1, RIDA, ALOX15, HSD17B2, NSMCE1, SHE, AVL9, HMBOX1, NOX5, PPM1D, RASGEF1A, MOSMO, SLC35D1, ENPP3, REEP1, TYK2, GNG10, RAPGEF5, TTLL7, RGS3, SMC1B, SLC30A5, PDZRN4, OR8S1, TRPC3, NTF3, RCAN2, COL6A3, PRPF6, OTUD7A, GPRC5D, ZC3H7B, SLC16A12, SMARCAD1, UNC93B1, PGCKA1, KCNG1, IST1, CAMKMT, SCAPER, FAM193A, ABHD16A, LRIF1, FAM171A1, RBSN, FASLG, NUP210L, XRN1, GSE1, ZCWPW2, RIMS1, KLHL29, JMY, SHROOM2, PI4KB, SLC12A4, CPQ, SHMT1, TUBB, HSDL2, RDX, HNMT, KIF14, ZFP30, SLC44A5, NIPAL3, GALNT14, MFHAS1, MINAR1, ANO1, TOX2, GPC5, COL4A4, NF2, SF3B1, CRACR2A, MTUS1, BRWD1, VOPP1, SSC5D, ZNF521, SLC6A4, WFDC1, HTATIP2, CYP20A1, SUGP2, MANBA, ARHGAP42, MAST2, PAK3, TMEM178B, CDH4, BRINP2, PRKAG2, FKBP5, ZFR, DNAH7, CHODL, ZFAND3, CHSY3, CTPS1, PITX1, KIF13A, PALLD, SUCLA2, SMYD3, EPC2, TRPC7, PJA2, INTS6, UBR3, CCL5, FBXO30, CGNL1, EBF2, UBXN4, LGR4, EPHA4, AK4, GPR180, MEP1B, KCND2, TESC, TENM3, TMCC3, ATF6, SOX30, WDR75, USPL1, SIK3, PTPRZ1, SLC38A12, FAM161A, IQANK1, CHD6, NAA35, ZSWIM5, MAP3K9, KCNC2, TANC2, MAP7D2, RASGRP3, ARHGEF37, ARHGEF3, C9orf85, MED27, WDR62, ANKFN1, IGSF3, MRS2, SEMA6C, SLC4A5, NEK11, HKDC1, MEMO1, MYO9A, MEAF6, APLF, UHMK1, CTNND2, KMO, GABRB3, BAIAP2L1, GTF2F2, EHD4, COL11A1, RHEB, NMT2, RABGAP1L, CAB39, FMNL3, NHSL1, FARP1, GRID2, PLCL1, SRD5A2, PGAM1, TAFA5, IPO5, ANKRD42, CENPW, APC, OSBPL8, TMEM108, RPGRIP1L, PTPDC1, TSC22D2, POLR1C, ALOX12B, HSPA14, SPAST, ZNF41, DYNC1I1, SLC6A20, NEBL, ANO6, HMGCR, KRT12, SLC28A3, MIER1, PSMD14, TBC1D8, ACOT4, PNLDC1, CADM2, DPYD, MARCHF8, ARHGAP24, CCDC85A, PAWR, HELZ, FBN2, CHL1, IFTAP, NSUN4, GABRG3, COL21A1, GK5, ANKRD55, URI1, EFCAB5, ANKRD17, AASS, LPO, RFC3, RALGAPB, PIP4K2A, HDGF, BRINP3, RABEPK, NUP214, RAB3C, NEDD9, KCNG2, SPHKAP, TMEM117, ST8SIA4, DCC, ST3GAL6, GARNL3, SV2C, COPG1, SVIL, RASGEF1B, AGAP1, TANGO6, SNRK, SEC13, AGO1, CAMTA1, NPPB, ATP5F1A, PCLO, SLC25A17, STC2, L3MBTL3, RBM44, DTL, TBC1D7, CMTR1, SPNS3, VAT1L, DOCK4, PDE4B, KDM5A, GTF2A1L, TMEM135, ST7, DENND1B, CUL2, PTPRJ, NDUFS1, SLIT2, SYNPR, CA5B, CLMP, PAX7, ITGAE, RIN2, CTCFL, IBA57, FBXO8, BCAR3, ITCH, LPCAT3, UGT8, GABPA, VPS13B, CRHR2, STON2, CWC22, MACROD1, FAM124A, SHLD2, OTOG, FRS2, PKN2, SYT1, WDR17, MAPKAPK2, MIGA1, EIF3E, KCNMB4, RERGL, ETV5, REV1, LY96, CDKAL1, HDIP1, DCLK1, FKBP15, SLC2A13, MAOB, ARHGEF19, MAPRE2, TUFT1, BORCS5, WDFY2, SDCBP, ADARB2, POU2AF1, INPP4B, SLC35F3, COL4A3, NEGR1, BLTP1, NCAM2, PLD5, ADCY8, LRRC3B, TXNRD1, VWA8, STRN3, PRKG1, RGS12, SERPINA6, FYCO1, GPM6A, AP5Z1, UTP20, CPEB2, USP12, RD3, MC5R, RGS7, NCOA2, BACH2, TCN1, CEP126, PICALM, IL23R, BBS9, RGS9, KAZN, FAF1, PALM2AKAP2, GLB1L2, TRANK1, ZBTB43, CLEC14A, ASAP1, DRG2, PRDM16, IGSF11, CDC123, PAK5, CDH18, ZNF782, ABCA4, AP1S3, MROH9, PLAAT5, TAF1B, RYR2, TGFB2, GSG1L, SLC7A2, MYRFL, RAB3B, RB1, C1orf53, UBE4B, ANKDD1A, TNR, UBE2K, DCAF13, MAGI1, SUSD5, ATRNL1, ZBTB2, EFR3A, MCUB, ADGRF5, THEMIS, HS6ST3, LANCL2, TCERG1, FAM13A, GZMK, DBT, ASTN1, MAPT, CMC1, MTBP, CD109, IL2RA, PBX3, HTT, RELCH, ZNF644, ADGRB1, HIPK2, LRRC63, RNASE1, THSD7B, MIB2, GRAMD1C, HCN1, DIS3L2, ZFAT, FBXO2, TGFBRAP1, ZNF792, HPCAL4, SEMA3E, PARD3, RSF1, WDSUB1, NUP85, NFATC3, DENND2C, FANK1, POLI, AKR1B1, BFSP2, GRIA1, GPR4, TRIM24, KCNQ5, R3HDM1, CA1, PRICKLE2, SP6, ARMC10, ALB, AGAP3, KIAA1549L, MACROD2, CDC25B, LPCAT4, GKAP1, DDX3X, EFR3B, ACSL3, PTGFRN, VAV2, PRRC2C, KLF12, DSTYK, FFAR2, WASHC3, P2RY6, RUNX2, HORMAD1, EPHA6, WFDC5, PDE1A, SRGAP1, SCAF4, MLLT3, PRPF8, EHF, LGALS2, CTBP2, NSUN3, TMTC3, FRRS1, TSPAN18, HMCN1, ATP10B, TRHR, CDK12, PRKCE, KCNK13, NUP43, LRP2BP, ANK1, ODR4, ARHGAP44, CNGA3, ATL2, SLC6A14, ABCC12, AOX1, ALX4, FAM227B, CRISP3, GNAQ, RTCA, MAPK1, KRT72, SUPT3H, SETD3, ANKS1B, HERC6, LYPD6B, DCX, PTP4A2, THSD4, VPS4B, RNF19A, PRKD2, SND1, PRDM5, APOBEC2, RTN2, NR2C2, EIF5A2, POLN, EPHX2, CA3, PREX2, PACC1, DSCAML1, AMBRA1, C3orf70, DNAJB6, EYA4, ATP6V1C1, TARS1, ANKRD6, KIF9, RALGPS1, TICRR, GNPTAB, KCNN2, DPF3, RUNX1, OSBPL9, BPI, SGMS2, BICD1, SAAL1, ROBO2, ATP8B4, ITGB5, EXOC4, PLIN2, FLOT2, NFASC, SCARF2, PSMD4, ZNF135, SEC24A, RBL2, ADK, ANKRD16, SELENOF, AFF1, POLQ, CFAP61, SLC1A2, ARK2N, YIPF1, HK2, ZNF831, VIPR2, ITGA6, ABLIM2, PDS5A, GALNT17, ATG5, GALNT10, SREBF2, ATP11C, SLC44A2, DHX35, SCAF8, PLCB1, TNFRSF1A, C5, DZANK1, RHOA, CNTN6, GPBP1L1, UMODL1, NRG3, CD36, PCM1, KYNU, AK5, EIF5B, RNF220, CLDN10, SCRN1, CACNA2D2, CCDC18, SLC30A7, SLC9B1, CENPC, RRN3, CWH43, AIDA, STXBP1, FHIT, DNAJB14, VPS16, KYAT3, OOSP3, PDGFRB, USP20, EPHA2, GPR137B, EML5, CNTNAP5, GALNT13, ATXN7L1, BCKDHB, TIMM17A, CHMP2B, SEC24D, FAM110C, PLXDC2, SPATA6, PAFAH1B1, NAV2, HS3ST3A1, PBDC1, NEO1, DPM1, DACH1, LY86, KIF26B, CHD7, ST18, TSPAN5, COLQ, SLC4A4, EXOC6, VPS53, CCNB1, SHOC2, PDS5B, DEFB114, TMEM181, ZEB1, CFTR, GAB2, CCDC148, BCLAF3, SPOCK3, STAG1, SNX8, FERMT1, FAABTP, MTSS1, ST3GAL1, ITGA8, TAFA4, AADAT, SHC3, ZNF133, MCC, CDH2, SAMD13, ZNF283, TNS3, KLF5, METTL4, PDE3B, KMT2C, SDC1, SPATA2, CDCA7, CACNA2D1, DGKI, IL7, PRMT3, BABAM2, OPCML, HECTD1, DDX24, TPD52L1, QDPR, MEIKIN, ARHGAP15, DNM3, ERCC8, SCP2, HNF1B, CDK8, CACNA1S, MYNN, GAN, ZC3H11D, MTUS2, ANKRD29, RIMBP2, WDR70, TTLL11, RABEP1, KCNG4, ABHD2, DHRS7B, ARHGEF6, NRG1, AGL, TMEM71, EPHB2, TAF15, ENAH, EVC, SIDT1, MAPK9, HNF4A, LHFPL2, PLCH1, TMEM62, CBFA2T3, ASTN2, HIBADH, TYR, CASD1, CDH11, PER1, BPTF, AKR1C2, LRFN2, ARFGEF1, BCAS3, SDS, ADAMTS16, NOL11, OR52J3, GALNT15, ENOX1, STMN2, NFATC2IP, DCAKD, IMMP1L, SPIC, ANO4, STK32B, ITGA9, PHKB, PRR16, MED20, TEX14, AKAP7, FGGY, GLG1, SP1, NAA25, PLXNA4, COL28A1, ZNF471, HIPK3, NPNT, APC2, SYBU, FAM135B, CCSER1, THRB, PDE10A, CNIH3, MS4A2, RASL11A, PPP1R16B, SNCAIP, LRBA, SETD2, NRP2, NUDT15, CNTN5, C4orf33, SERGEF, SPAG9, RAPGEF4, EDA, HECTD4, UGGT1, CSTF3, TCERG1L, SLC22A1, FAM76B, ROCK2, NIBAN1, SSPN, BLM, SACK1A, SDK1, CNBD1, ABTB3, DPH5, DPP10, RSL24D1, GSN, MTOR, NUP205, ADAMTS2, UBAC2, RAD54L, SIRT4, MYO1E, RHOV, GLI2, PLD1, ZNF804A, ABCA8, ST13, TCF20, SNX29, RASSF2, PPFIA2, ITPA, LIPH, ZNF827, LIMK2, MAP4K4, RB1CC1, PIKFYVE, KCNB2, ITGAM, DMD, DOK5, PADI4, SLC1A7, LDB1, SNX4, PTPRK, FBLN5, LHPP, SLC25A24, SH3D19, RIMS2, EPS15L1, RGS22, KCNH5, ARID5B, NTM, SLC2A9, CD2AP, MYO5A, WDR26, KSR2, EDIL3, SEC23IP, DSG3, SPATA18, ERC2, POLR3B, SMG6, CRMP1, ADGRD1, TRAF6, ZNF804B, ITFG1, CD226, BIRC6, ST7L, KIF15, RETREG1, TEX35, CIPC, PHF21B, SENP6, GRHPR, JAM2, MOB3B, CAVIN1, DENND1A, EFHD1, PCSK2, GTF2E2, MYO5C, AK8, CEP83, CFAP20DC, FBXL17, GIPC2, RNF138, CENPN, CCT6B, FDX1, EVA1C, ANO10, OLFML2B, JAG1, WWOX, IQGAP1, VTI1A, MGST3, FAM234B, SELENOW, HS3ST4, TXNDC9, LIFR, EMC2, PLIN1, ZNF710, LTBP1, SVOPL, LARS2, AEBP2, REV3L, LIN7C, GCN1, AADAC, IGSF21, GNA13, RNF13, SHANK2, GRID1, KIAA2012, LDB2, LLGL2, CPLANE1, DOCK5, ZBTB34, YES1, LPIN1, PARVA, DEUP1, PRIM2, CPNE4, IFNAR1, MIPOL1, SLC9A2, PTPRM, DOCK9, RCBTB1, AHCYL2, CNBD2, DAB1, DDX1, SERINC5, PCDH9, CFAP299, RAB4A, ADAMTS6, KATNAL1, KIF1A, SH3TC2, SORCS3, SLC1A6, KDM7A, MBD5, SORCS1, ZNF638, KCTD9, LRGUK, ACAP2, AOPEP, SLC2A12, PTPRT, MTX2, DPYSL5, MSMB, SEPTIN6, HIVEP1, NUGGC, FEM1C, FBXL13, PID1, SSX2IP, MAGI3, SH3KBP1, CCDC150, EOGT, ROR2, UBE3C, FAT1, MAG, COMMD10, ZNF618, WDR72, CLMN, PGC, GABRA5, MRTFB, GRM5, ARFGEF2, ZNF12, MYBPHL, MKKS, PKP2, PCDH7, GSS, TACC2, TRIM9, NCS1, LAMA3, NFIA, DNAAF11, KIZ, MYH3, LRRTM4, TOPBP1, TNFSF4, MAP3K5, RPRD1A, MED13L, EIF4E3, DSCAM, RLF, NOS1, CRTAP, TMEM132D, PRDM15, ATPAF1, LASP1, SHLD1, CRADD, BMS1, PPP2R2B, OXR1, DNAJC6, JAZF1, CNOT4, SH2D4B, GNL2, LUC7L3, KDM4C, DGKB, GUCY1A2, NWD2, NRXN1, GFPT1, PIBF1, HELB, DLG2, ADAM20, RNLS, MAN1A1, COIL, AFF2, TTC28, BMPER, FAM114A1, CDK14, VPS8, MSH3, MXI1, ALPK1, ZFYVE16, ARMH4, BLTP3B, ADGRL3, SNAP91, ARHGEF4, DHX32, DGKH, SLC39A10, PXN, TTC1, CMTM4, FBP2, SPIRE1, VCPIP1, SH3BGRL2, PAH, NFIC, ZNHIT6, PRP4K, STK24, NTRK2, DIAPH2, DNAH11, COL5A1, SCAI, LRCH1, MAP1B, ZNF407, ITSN1, TSHR, KHDRBS2, TMEM168, CCDC68, ATP9A, PLEKHA1, ITPRID1, ANKRD31, ZMAT3, SMOC1, EVI5, CAMK2D, STPG2, NXPH1, TEX9, ONECUT2, ABLIM3, NDST4, CPVL, GNRH1, UBE2V2, SLC5A8, TRAPPC9, PHTF1, SNX18, PPM1K, SYNDIG1, PAPPA2, SYTL5, PLXDC1, TRAPPC12, PRKCQ, CELSR1, BANK1, NEIL3, MYH15, CEP120, CCDC60, TMC2, LMBRD1, CDC42BPA, RNF2, TMEM61, SPSB1, TRIP4, CTH, UNC5D, BICC1, PTPRG, CNST, ATP2A1, PAXIP1, CREB3L3, MB21D2, KCNA4, UTRN, ARHGEF28, KCTD8, RFC1, CLCA1, GJC1, LIN54, PSEN1, SNX14, MAP3K15, GRM8, CREM, EP400, RSRC1, CPLANE2, VEPH1, PHEX, KCNJ6, NCOA1, CTNNA1, LIG1, TMPPE, SGK3, ATG4C, NUP37, NSD3, SIL1, CCDC195, IL16, MLH1, PRKN, CELF2, TMTC1, THSD7A, EGFR, ELOVL6, HECW1, GUCY1A1, RANBP6, RAB27A, SDR16C5, ESPNL, MYO1D, TRPC5, NBEA, CSE1L, SNCA, MYBPC1, RBP7, KPNA6, CEP295, CDCP1, BLNK, ADAM18, EXOC3, MRPL13, SMOC2, USP33, LSAMP, COMMD1, TRPC1, CFAP161, PIP5K1B, PTPRO, RAB7A, MSH4, ZC3H18, PHLPP2, COL17A1, RBMS3, C2orf76, ATP8A2, MECOM, ARSL, SYCP1, SNX13, ATG7, LPL, CFAP77, APP, FLRT2, TRIP12, CFAP95, ACOD1, F13A1, SAMD14, TTC8, CFAP144, BRD7, PYM1, FSIP1, KCNJ16, ADAMTS12, POU2AF2, SEC22A, UBE2E2, GPATCH1, PAQR5, CDH10, PTPRN2, GMDS, PCSK5, COPG2, ZC3H12D, MRC1, UTP15, PPP6R3, VWA3B, AMIGO1, CACNB2, LRRC7, LNPEP, SPMIP9, TBX4, DRC11, PRLR, TRAT1, AP2A2, HIVEP2, HJV, DMP1, PDGFD, MAML1, TENT4A, MLLT10, SGPP2, BCAS1, PTAFR, CAMK1D, RNF111, CADPS2, IMPG1, SLC4A7, AFAP1, GADL1, STAU2, PSD3, MYB, YPEL1, APBB2, CMKLR2, VGLL4, CLNK, CPXM2

Column: mmc11.xlsx-Table_S11-Unnamed_3
Caption: divergence between the highland and lowland populations were associated with 72 genes (Figure 5E; **Table S11**)  Table S11. Tibetan-specific SVs using LRS sequencing data (TPSSVs) supported by NGS data samples, related to Figure 5
Genes (965): OXR1, NAMPT, LIG1, DOCK4, DCDC2, FFAR2, MAP7, GRAMD2B, ABI3BP, SEC24D, C2orf76, FDX1, NXPH1, ARHGEF38, FAM171A1, RASGRP3, PIK3C2A, PREX2, REV3L, SRRM4, FLOT2, BMPR1B, CAVIN1, ITFG1, CTH, CMTM4, CA5B, RALGPS2, SCMH1, REPS1, PLD5, DLD, ITGA9, HESX1, UNC13C, CDH2, PHKB, IGF1R, MYO5C, GNRH1, SAMD14, SERPINA6, DNAH9, PARVA, ETV5, CD226, MSI1, SGMS1, FAM13A, SMOC2, DHX32, OGDH, CUL2, WDFY2, SETD2, BICD1, GPR137B, ROR2, CTNND2, CNST, MED27, CLSTN2, SPIRE1, SLC12A4, PLPP4, SLC6A4, LPIN1, VPS53, MTPAP, APP, PTPRM, TAFA4, RD3, MTOR, IGSF11, GUCY1A1, BRINP1, OSR1, DNAAF1, VWF, CNGA1, NUGGC, MAML1, CDK12, FBXO2, SLC5A8, SLC35F4, RNF19A, PPFIA2, CCM2, FBP2, SORCS2, THSD7B, EPHA6, ST18, RASAL2, ARL15, KIF26B, PTPRG, VWA8, FAM53A, FBLN5, NR6A1, PCDH9, LLGL2, AFF2, ARPP21, SEMA6C, DNAH5, SCP2, FHIT, DNM3, DCLK1, NEGR1, THEMIS, MED20, VGLL4, EPHA2, BMPR1A, SPECC1, BRWD1, KSR2, FAM227B, C1orf53, UNC5C, SYNPR, ATP8A2, AGAP3, LRP1B, DNAH7, ABTB3, MASTL, ANKRD55, SNX18, PRTG, ANK1, BCAR3, CABIN1, SULF1, PTPRT, LRP5, CRTAP, GPATCH1, PRSS55, PLCB1, CCDC93, RASGEF1A, DENND2C, AIG1, LRGUK, NIPAL3, KCTD8, NUP210L, RUNX2, BICC1, GPRC5D, PAQR5, CENPC, SHC3, BMPR2, ZNF804B, QTMAN, MB21D2, SEC13, GPAT3, RIMS1, RNF2, NXN, LY86, ARHGAP28, ERBB4, DPYSL5, ARID5B, PAPOLG, IQANK1, PRKN, BPI, DPP10, GTSE1, REV1, SPATA17, KCNAB1, TMTC4, CLMP, RGS7, ASTN2, ZNF180, RGS9, SDCCAG8, VWA3B, LAMC2, ENOX1, SYCP1, AFAP1, APC, MEAF6, ITPRID1, ATG4C, ELMOD1, TSPAN18, LDLRAD3, EPHX2, FRMD3, LHFPL3, EFR3B, PDE6D, DIP2C, GRM1, TMEM65, JAZF1, MAGI3, PSD2, USP20, UBE3A, LRP2BP, SERTM1, CCT6B, UHMK1, ADGRD1, CCDC68, SHANK2, MAP3K15, KHDRBS3, EVI5, PHLPP2, GTF3C3, CA1, DISP1, TIAM1, PRICKLE2, FBXO30, CPXM2, PPFIBP1, CHODL, NTSR2, COL5A1, NFIC, RORA, KATNBL1, PIBF1, LUZP2, EVA1A, BRINP3, GPC6, ERCC8, ITGB5, BAMBI, ZBTB2, RPRD1B, KCNH5, SUGCT, ANKRD42, EBF1, PICALM, LTN1, DCAF13, AK8, RERGL, ASAP1, SGCD, KCNK13, RAB32, NRG1, WDR1, KRT72, APLF, PRELID2, PTPN21, EVC, AP1S3, AOC1, JCAD, THRB, FAM124B, SSX2IP, MAST2, MEGF11, PGM2, ZNF710, ATP13A5, TMEM132D, RAPGEF4, SCAF4, NFASC, FAABTP, DLG2, SHMT1, GCN1, WDR70, GPM6A, MYH3, STARD3NL, C10orf90, NIBAN1, ASB2, OPCML, KCNG1, GABRA5, ANO6, KRT12, LRRC7, SELENOT, ATRN, RBSN, STRADB, FBXW7, SLC4A4, FSIP1, TCP11L1, CELF2, PDE5A, CENPW, APC2, SCGB1A1, AP5Z1, TMPPE, POU2AF1, CFAP299, SLC37A1, SLC25A13, SPON1, GRK5, MTA3, CAMK2D, IMMP1L, USP25, KIAA1217, TTLL9, KIAA0930, CNBD1, SV2C, ZPBP2, GRID2, WDR47, DRG2, HNMT, TP53INP1, ZFAT, TRPC7, HTATIP2, BFSP2, NCSTN, ALPK1, VTCN1, CMC1, STMN2, N4BP3, ADAM28, ARHGEF19, FKBP15, TAFA5, ZMAT4, MYBPC1, DPF3, CLMN, CNTN3, WDFY3, PLEKHA7, NEK6, MITF, ST6GALNAC5, AGBL4, DLGAP4, TMEM61, TXNRD1, GTF2F2, FAM171B, ARHGAP24, AOX1, CEP120, HELB, CD53, PADI4, XPNPEP3, ADAMTS2, PDS5A, ARHGEF37, NEDD9, RBBP5, VPS16, SPHKAP, CACNA2D1, PHF21B, MAGI1, GALNT13, CYP2E1, ADAM23, GADL1, KHDRBS2, DENND1A, SRD5A2, LY9, SND1, GSE1, CPVL, MXI1, MICU1, STK24, CERS6, MRC1, ZNF502, RHOV, PDGFRA, UBE2E2, SYT1, RBM44, CDH13, BBX, CTTNBP2, CENPN, SLC9A2, POU2AF2, RANBP6, SEC23IP, ATP2A1, STK32B, ASTL, CCNB1, P2RY6, TGFB2, ACOX3, CPEB2, GALNT17, SKIC3, DNAH11, RLF, CDO1, GAB2, RAB7A, MSMB, ACOT4, GAP43, BAIAP2L1, TOPBP1, RHOA, ELF1, DNAJB6, EMB, SLC4A5, FAM161A, GKAP1, FLT1, CEP83, ARHGAP10, RAG1, NUDT15, NHEJ1, LY96, ACSL3, POLR1C, ARIH2, DOK5, SELENOF, PAWR, RAP1B, DSCAML1, STC2, SDC1, STIM1, MAP1B, RYR3, STPG2, TMEM108, EXOC4, GALNT16, MAP7D2, AK5, HIPK3, MEIKIN, DPP6, BLTP1, SNX13, ARMC10, EPS15L1, MSH3, SMC1B, AFF1, SLC24A3, NOS1, FAM13C, NDUFS1, OLFML2B, NF2, FRS2, FANCL, MCUB, PPP4R4, L3MBTL2, NEK11, SPACA3, CSTF3, GSDME, ZNF133, ZNF41, MYRFL, OMA1, NPNT, STXBP1, TMEM117, RAPGEF5, POLR3B, C5, ANKS1B, CNIH3, NOL11, RIDA, PREX1, SNX2, ATL3, MTUS2, CNTNAP5, SVOP, NOL4L, PACC1, PPP6R3, DGKH, TRMT44, SNX4, NOSTRIN, LGALS2, ZFYVE16, HPCAL4, DCTN4, MTMR7, PDE1C, ROBO2, EPHB1, DAB1, ABCA4, NCOA1, HMCN1, PAK5, NEIL3, UNC93B1, TESK2, FSCN3, SEMA5A, EPB41L4A, ITPA, SPMIP9, PLIN1, TMTC3, EXT1, ANO3, C3orf70, SERINC5, FGF12, PSMD1, LATS2, ADAM18, AGAP1, ZDHHC14, AK7, TCERG1L, NUFIP1, FAM76B, SLC7A2, ADGRF5, C2orf42, ITPR2, FANK1, ALG8, MPPED1, FAM110C, DSTN, PTGFRN, CNTN5, TUFT1, SVIL, ARFGEF1, SLC44A2, PCSK2, VEPH1, PRRT4, TBC1D5, KLF5, ACER3, F13A1, CHMP2B, ADGRA3, SP6, FBXL13, KBTBD6, CTBP2, HS6ST3, RASGEF1B, MINAR1, GNL2, ATP11C, ARB2A, TRIM13, LRIF1, ASIC2, CPQ, TENM2, GABRA3, ARHGAP44, SH3TC2, SRGAP1, PCDH17, SNRNP200, FARP2, PHEX, PBDC1, DSCAM, DOCK9, SNAP91, EIF5A2, CCDC18, IFTAP, PIP4K2A, PBLD, RAD52, CCL5, ANKFN1, GTF2E2, CPLANE1, STK39, GNG10, ZNF12, GABRB3, CHRNB3, PMM1, TRPC5, PATJ, ZNF283, FLRT2, ALOX15, SNX7, PDZRN4, SH3PXD2A, KIF14, PRDM15, KCNJ6, NWD2, ANKRD40CL, ACO2, ALOX12B, SLC25A24, ELP3, IL16, IST1, ARMC7, PSD3, TPRG1, DLGAP1, SLC37A3, USP34, COL4A4, PPFIA1, LIMCH1, ST6GALNAC3, FIG4, TMEM9, RNF123, HPSE2, KDM5A, ARHGAP29, HSDL2, KCNJ16, UBXN4, NAV2, DIAPH2, RABGAP1L, PTPRN2, CELF4, IGSF21, SASS6, HS3ST3A1, SMOC1, ITCH, SHROOM2, OR52J3, NLRC5, PDE4D, TTC1, JAG1, CFAP61, NFATC2IP, NRXN1, ATG7, HTR2A, KCNN2, PIEZO2, GRIA1, RYR2, FEM1C, SLC35D1, AKAP6, CCSER1, PKP2, NELL1, SEMA3A, DRC11, AASS, PHTF2, IL23R, C1QTNF7, EOGT, KLRG1, RASGEF1C, C17orf67, RSF1, SLC39A10, SPOCK3, RAB3C, SCAI, AUTS2, TP63, BCAS3, PPP2R2B, FBN2, GK5, SGSM1, GNPTAB, FAT1, ZNF385D, GPRC5B, MAPK10, MS4A2, PLXDC1, FAM193A, DCC, NMT2, PGAM1, FARP1, MAP3K5, UNC45B, CHI3L2, POLG, NSD3, NDST4, PTPN11, DGKI, TMCC1, GRIK4, THSD4, ARHGAP6, SPAG9, HSD17B2, ITSN1, HNF4A, SLC1A2, PRMT3, ARHGEF6, RASL11A, PLCH1, SORCS1, VAV2, TBC1D7, CEP112, RGS22, KIAA1549L, MCTP1, ZFHX3, GTF2B, KIF1A, SLC6A14, CAMTA1, DOCK5, SULT4A1, DAGLA, QSER1, CCDC195, TAF1B, TPD52L1, MEP1B, ARHGAP26, COMMD6, RGS12, SMARCAD1, BORCS5, FNIP1, WDR75, SLC5A12, WFDC5, AKR1C2, WFDC1, DTL, CACNB2, KCNIP4, TRAT1, EXPH5, NRXN3, EIF2B3, SPEF2, RNLS, CDK18, MGMT, TCF20, CACNA1S, LARS2, FAM53B, SSPN, KANK4, KLHL5, LIN7C, AK4, ZEB1, BCLAF3, CPA6, PAXIP1, ADRA1A, CFTR, SERINC2, FASLG, LHFPL2, ANO4, ELOVL4, CRTAC1, HERC4, PTPRK, GRID1, LSAMP, SLC4A7, PAX7, LARP1, TMEM168, SLCO2A1, RB1, PPM1H, ST8SIA6, LEPR, CADPS2, MAPK9, ASH1L, SNX29, GRM8, ADGRB1, SYTL5, NALCN, CDC123, NR2C2, GPBP1L1, MTUS1, HS3ST4, PPP2CB, GARNL3, SLC39A11, DEFB127, KMO, PDGFD, ZNF831, ZNF618, TBC1D8, PRELP, MIDEAS, CARMIL1, MAPRE2, TRAPPC3, NALF1, FBP1, VTI1A, GDAP2, CPT1A, GMDS, CLRN1, ADGRL3, FGGY, MKKS, UBAC2, CDK8, PLEKHH1, KIAA1755, CRISP3, SLAIN2, IFNAR1, UVRAG, ADARB1, CFAP69, GLG1, CA4, WDR62, RASSF3, GPC5, ELOVL6, TUBAL3, PCDH7, MAOB, SLC30A5, BLM, PDZD8, UGT8, ANO1, SPAG11B, NUP214, SPAG16, PDS5B, LRMDA, CHD6, SLCO5A1, THSD7A, MAN1C1, CD36, SVOPL, ANKRD28, ZNF782, CTNNBIP1, WWOX, QDPR, PRDM16, ZSWIM5, ST7L, CLVS2, ZNF658, CWH43, FLVCR2, NKAIN2, SPOCK1, EPHA4, DPYSL2, CLEC3A, PLD1, SAMD13, CCDC85C, ALB, NBEA, CYP20A1, DNAAF11, DEUP1, RGS3, CAPRIN2, INPP4B, DIPK1A, RBMS3, NUP205, CRACR2A, ELAVL3, KCTD9, GJC1, MYO5A, AHCYL2, SYNE3, SLIT2, ARHGEF28, ZNF260, POLQ, ULK4, TGFBRAP1, NFIA, GRIK1, SEMA3E, PREP, MAST4, PBRM1, ADAMTS12, PGM3, ABCA8, GNA13, SDK1, GLI2, SLC24A4, CFAP221, PLEKHA1, RNF220, OSBPL10, KATNAL1, DNER, GRM5, RNF13, CBFA2T3, APBB2, CLEC14A, MRPL13, SLC39A12
